Gene lists read by software from the paper's tables and supplementary files (Rummagene). Names were converted to human gene symbols, whatever the organism studied; row order is not kept.

Genes (12): YTHDC2, YTHDF3, YTHDF2, CNBP, YTHDF1, YTHDC1, FTO, IGF2BP2, ALKBH5, IGF2BP3, HNRNPC, IGF2BP1
Column: fonc-12-927640.nxml--Name
Caption: PC tissues (166), which was associated with shorter OS of PC patients (166) ( **Table 4**)  Functions of m6A readers and erasers in pancreatic cancerIGF2BP1IGF2BP2IGF2BP3YTHDF1YTHDF2YTHDF3YTHDC1YTHDC2HNRNPCCNBPALKBH5FTOUp

Paper: PMC9354683
